Gene lists read by software from the paper's tables and supplementary files (Rummagene). Names were converted to human gene symbols, whatever the organism studied; row order is not kept.

Genes (5): PCSK2, IDE, APCS, CPE, PCSK1
Column: pone.0062378.s005.doc-0-Unnamed_3
Caption: were excluded for analysis. All SNPs were in Hardy-Weinberg equilibrium (HWE) (P>0.001 for controls). **Table S3**  SNP list for data analysis in stage-1 study ranked by the effect sizes. (DOC)  Click here for additional data file

Paper: PMC3679113
